Paper: PMC9547640
Gene lists read by software from the paper's tables and supplementary files (Rummagene). Names were converted to human gene symbols, whatever the organism studied; row order is not kept.

Column: 12967_2022_Article_3644.nxml--Biomarker
Caption: the GRACE score. For each ROC curve, the number of events (= deaths within **2**)  Results of the ROC analyses for each individual biomarkerIL-6IL-8IL-10FGF-21FGF-23ST1A1MCP-14E-BP1CST5
Genes (5): SULT1A1, IL6, CST5, IL10, CCL2
